Paper: PMC5796703
Gene lists read by software from the paper's tables and supplementary files (Rummagene). Names were converted to human gene symbols, whatever the organism studied; row order is not kept.

Column: pone.0191984.s002.docx-0-Symbol
Caption: down-regulated genes in SMMC-7721 cells after treatment with IMB-5043 were list in Table in **S1 Table**  Top up- and down-regulated genes treatment with IMB-5043.(DOCX)  Click here for additional data file
Genes (20): PSMB7, FBXO9, BAG5, SLC6A15, FAM185A, ATP6V0B, RPS6, PPP2R2D, ANKRD49, MAB21L2, CALD1, ITGAM, TCF7, CELF1, IMMT, NUS1, PKM, GRK3, SSBP3, GLS
